Source: Rummagene, which extracts columns of genes from supplementary tables. Genes are given as human symbols even where the study used another organism, and not in the table's order.

Genes (8): CBS DMC1 MT-CO1 MT-CYB RPL11 RPS11 RPS4X RPS5
Column: ppat.1010955.s007.xlsx-A-Gene_name_Pannzer; ppat.1010955.s006.xlsx-C-Gene_name_Pannzer
Caption: gondii or with homologues that are not expressed in any T. gondii life-cycle stage (**S2 Table**)  B. besnoiti genes with no evidence for expression.(XLSX)  Click here for additional data file

Genes (204): ABCD1 ACAA1 ACADSB ADK AIFM3 AK1 AKTIP ANP32B ANPEP ARL1 ARSD AURKA B9D1 BCKDHB BUB3 BYSL CARS1 CAT CBS CCDC124 CCDC25 CCT2 CCT8 CLK3 CLPB CNDP2 COX17 COX5B CPPED1 CYB5R1 CYP19A1 DDX1 DDX41 DERA DHPS DLST DMC1 DNAAF10 DNALI1 DPM1 DYNC1I2 DYNLT1 ECHS1 EEF2 EIF3L EIF4A3 EIF5 EIF6 ERCC2 EXOSC1 EXOSC3 FBN1 FEN1 GALE GAR1 GLRX3 GLUL GMDS GNL2 GPAT3 GPI GPN1 GPN2 GUK1 HAGHL HSD17B8 HSPA1A HSPD1 IMP4 ITPA IVD KDELR1 KRR1 LIPA LSM1 LSM3 LSM5 LSM6 LSM8 MAF1 MAPK1 MAS1 MCM3 MCM5 MCM6 MCM7 MDH2 MED10 MED6 METAP2 MMP11 MORN1 MRPL47 MSRA MT-CO1 MT-CYB NAA20 NEDD8 NIP7 NLE1 NMT1 NOP56 NOP58 NPLOC4 NSF NTHL1 NUBP1 NUDT2 PACRG PCK2 PEPD PIGK PIN1 PLP1 PLRG1 PNP POLR1C POLR2G POLR3B PPEF1 PPIH PPP3R1 PRKG1 PROC PRPF19 PRRX2 PSMA5 PSMB1 PSMB3 PSMC1 PSMC2 PSMC5 PSMD14 RAB4B RAB6A RAD51 RAN RBX1 RFC2 RFC4 RIOK2 RNASEH2A RPE RPL11 RPL14 RPL26 RPL28 RPL31 RPL35 RPL37 RPL38 RPL4 RPL9 RPN1 RPS11 RPS12 RPS14 RPS17 RPS2 RPS21 RPS26 RPS4X RPS5 RPS6 RPS9 SDCBP SEC61A1 SEC63 SEPSECS SETD7 SF3A1 SF3B3 SF3B5 SF3B6 SLU7 SMU1 SNRPD2 SNRPD3 SNW1 SOD1 SRP54 SRSF12 TCP1 TIMM22 TIMM9 TOP2A TP53I3 TPPP3 TPT1 TRAPPC2 TRAPPC3 TRAPPC5 TTLL6 UBA1 UBE2I UBE2N UFD1 UQCRB VCP VPS26A VPS29 VPS35 ZDHHC2 ZDHHC7
Column: ppat.1010955.s006.xlsx-A-Gene_name_Pannzer
Caption: Plasmodium falciparum, and E. tenella. In total 8,491 genes were identified with this workflow (**S1 Table**)  Gene expression in B. besnoiti Lis14.(XLSX)  Click here for additional data file

Genes (198): ABCD1 ACAA1 ACADSB ADK AIFM3 AK1 AKTIP ANP32B ANPEP ARL1 ARSD AURKA B9D1 BCKDHB BUB3 BYSL CARS1 CAT CCDC124 CCDC25 CCT2 CCT8 CLK3 CLPB CNDP2 COX17 COX5B CPPED1 CYB5R1 CYP19A1 DDX1 DDX41 DERA DHPS DLST DNAAF10 DNALI1 DPM1 DYNC1I2 DYNLT1 ECHS1 EEF2 EIF3L EIF4A3 EIF5 EIF6 ERCC2 EXOSC1 EXOSC3 FBN1 FEN1 GALE GAR1 GLRX3 GLUL GMDS GNL2 GPAT3 GPI GPN1 GPN2 GUK1 HAGHL HSD17B8 HSPA1A HSPD1 IMP4 ITPA IVD KDELR1 KRR1 LIPA LSM1 LSM3 LSM5 LSM6 LSM8 MAF1 MAPK1 MAS1 MCM3 MCM5 MCM6 MCM7 MDH2 MED10 MED6 METAP2 MMP11 MORN1 MRPL47 MSRA MT-CO1 MT-CYB NAA20 NEDD8 NIP7 NLE1 NMT1 NOP56 NOP58 NPLOC4 NSF NTHL1 NUBP1 NUDT2 PACRG PCK2 PEPD PIGK PIN1 PLP1 PLRG1 PNP POLR1C POLR2G POLR3B PPEF1 PPIH PPP3R1 PRKG1 PROC PRPF19 PRRX2 PSMA5 PSMB1 PSMB3 PSMC1 PSMC2 PSMC5 PSMD14 RAB4B RAB6A RAD51 RAN RBX1 RFC2 RFC4 RIOK2 RNASEH2A RPE RPL14 RPL26 RPL28 RPL31 RPL35 RPL37 RPL38 RPL4 RPL9 RPN1 RPS12 RPS14 RPS17 RPS2 RPS21 RPS26 RPS6 RPS9 SDCBP SEC61A1 SEC63 SEPSECS SETD7 SF3A1 SF3B3 SF3B5 SF3B6 SLU7 SMU1 SNRPD2 SNRPD3 SNW1 SOD1 SRP54 SRSF12 TCP1 TIMM22 TIMM9 TOP2A TP53I3 TPPP3 TPT1 TRAPPC2 TRAPPC3 TRAPPC5 TTLL6 UBA1 UBE2I UBE2N UFD1 UQCRB VCP VPS26A VPS29 VPS35 ZDHHC2 ZDHHC7
Column: ppat.1010955.s006.xlsx-B-Gene_name_Pannzer
Caption: Plasmodium falciparum, and E. tenella. In total 8,491 genes were identified with this workflow (**S1 Table**)  Gene expression in B. besnoiti Lis14.(XLSX)  Click here for additional data file

Paper: PMC9714946
